Paper: PMC7943400
Source: Rummagene, which extracts columns of genes from supplementary tables. Genes are given as human symbols even where the study used another organism, and not in the table's order.

Column: 436_2021_Article_7105.nxml--Groups
Caption: Grouping and immune procedure of animal experiments are shown in Table **2**  Grouping and immune procedure of animal experimentsG1G2G3G4G5G6G7G8G9G10G11G12G13G14G15
Genes (8): BAG6, C6orf47, CLIC1, GPANK1, MSH5, PPT2, PRB3, WHR1
